Source: Rummagene, which extracts columns of genes from supplementary tables. Genes are given as human symbols even where the study used another organism, and not in the table's order.

Genes (481): ATP5MK TBL1XR1 RPS3 TOMM34 NGDN HNRNPH3 CORO1B TRAPPC5 IFITM3 RPL3 NDUFS6 COX6B1 RPL10A RPL18A TMEM40 SMARCC1 SLIRP SNX5 PTP4A1 TOMM7 RRAD RPL10 S100A13 NDUFB2 RPSA MRPS16 MRFAP1L1 PNP SF3B5 DAPK3 MIEN1 SLX9 FAM120A TNIP2 COX6A1 MLF2 SERPINE1 ATP5MG GALNT5 ARL6IP4 PQBP1 CIAPIN1 GSTP1 DCBLD2 UQCRH SFRP1 HPCAL1 TUBB2A NDUFAF3 COPRS GPRC5A GOLGB1 NDUFA11 SNRPB TPI1 PIM3 SERPINB2 HSP90B1 CNPPD1 PGK1 POLE4 UBTD1 RPL37 EIF4G3 TRAM1 ADAM15 FTL ZNHIT1 NAA38 BCAP31 RPS3A PPP3CA TIMM13 MRPL51 PHB1 DSC3 SLC35C1 MT-ATP6 SAMD9 FTSJ1 ACOT7 TLN1 HNRNPA2B1 BPTF APEX2 LAMA3 PSMB6 UQCRC1 CALM3 S100A2 PPP1R14B EDF1 TSPO TPM1 TRMT112 CYP1B1 RPS2 ZNF281 USP16 LAPTM4A ATP6V1E1 ZC3H13 RPS14 CIAO2B ERGIC2 MRPL28 RPL26 NICOL1 NDUFB9 SRM ADRM1 ITGA6 UPP1 SNRPG ERP29 CDK6 ATP6V0E1 CYC1 MZT2A RNF7 BRI3 COX7C BUD23 SPDL1 FNDC3B RPL11 NENF FAM174C RPS19BP1 PRSS8 RPL35 NDUFV3 RHOG JUN RND3 MRPL24 RPLP1 MAP2K2 EFR3A COX4I1 RPL13 DMKN RAB14 CHD9 ADRB2 ATP5ME MZT2B GALNT1 RPS27A PSMD13 ITGB6 RPL9 TMEM98 TRIM11 H3-3A RPS6KB2 ATOX1 DDIT4 ELF4 TXNDC17 ATP5F1D MYADM IL33R GPAA1 SSB GRWD1 GSTO1 S100A14 F11R UQCRQ CITED4 RPL35A RPS8 NDUFA13 UQCR10 CHID1 MRPL27 PTGES EDN1 NDUFB11 MRPL21 TIMM50 HSPA5 PPIF TRAPPC2L RPS15 NELFB IER5 GIPC1 MT1E IGF2R RABAC1 EIF6 ROMO1 SEC31A COXFA4 SERF2 COPB1 NDUFA1 RPS27L PABPC1 CKS1B ACTR2 RPLP2 RNF181 RPS27 CENPX RPL12 MAPKAPK3 GADD45GIP1 COX5B PLAU LRRC47 COPA CYB5R1 KRT18 TINAGL1 SRF CDC37 RPS24 ATP5MC3 TSPAN4 PSMC3 VKORC1 SOX15 HSPH1 MRPS2 RPS11 TACO1 PHGDH C1orf35 UQCC5 ANXA2 TRIAP1 ENO1 PORCN NOP53 RBX1 MRPL14 CDKN1A CD59 NDUFB8 PLIN3 NGRN MRPL4 GNA15 JAGN1 DMAC2 METTL26 PABPC4 EEF1G EIF3L RPL13A UBXN1 DNTTIP1 IMP3 FGFBP1 IPO7 RPL8 CAPNS1 HDAC2 TPRA1 RPL31 RPS5 RPS13 SNRPD2 PAFAH1B3 UBB TUBA1C TST ERBIN NAP1L1 NDRG1 URI1 MTMR2 STK38L RPS6 PIN1 ATP5MJ RPS7 HSPA9 MRPS21 PGD TPR PDLIM1 RPS21 COX7B IL1B RPS16 DST CHAC1 NDUFS5 TMEM123 LSR ADM CARD10 ATP6V1G1 BRK1 RPLP0 UBA52 SLFN5 WDR18 RELA RPL27A BAZ1A ATP5PO GUK1 PARK7 HSBP1 KRT19 RPL15 COX7A2 KRT14 PSMD8 SRSF5 ITPA TRIP6 RPL36 URM1 IDH3G S100A16 VAMP8 RPS12 ARL5A RPL32 STOML2 ATP5PF RBMS1 MAX OVOL1 ELF3 RPL21 NAA10 NOL10 ARPC4 ELOB ZC3H4 GPX3 SPAG7 EIF2A EIF3I LITAF BANF1 UGP2 GPX1 SPHK1 MEPCE SARS1 EXOSC4 RPUSD1 HOOK3 MED24 CLDN4 IL1RN GET4 MYL6 DEF8 SFN PPP2R1A SGTA OAZ1 UQCR11 SAC3D1 TMED3 ATP6V0B RAB34 HUWE1 NDUFB10 CRIM1 SOD1 DNAJB1 RPL37A PSMB1 FILIP1L EBP RPL18 CCDC47 RPL34 TMEM258 B4GALT2 UBL5 DBI SH3PXD2A TNRC6B ATP6V0D1 SSR4 CTNNBIP1 UROD REL CPTP PRMT2 MRPL41 EMG1 LMAN2 ATP6AP1 KRT80 BLVRB FLOT2 LGALS1 CHCHD2 FXYD3 AP2S1 AKR7A2 HDGF MRPS34 RPL14 PDIA3 APMAP TXNL4A RBM41 EPHB3 FAU DNPH1 FXR1 PHB2 RPS4Y1 ANKRD12 ATP5F1B NDUFB7 ALG3 SUPT4H1 TIMP1 ITGB1 MRPL52 DNAJC5 EHBP1 PTTG1 GADD45A CIB1 NDUFAF8 MRPL46 RPS4X NME1 COPS6 UBXN6 BIRC3 EIF3G MANBAL PHF20L1 ETHE1 SHISA5 TUBB4B FLAD1 MRPL40 RPS23 ATG101 RPS19 S100A9 SBDS NUPR1 TMEM141 BSG CSTA CD63 VPS72 POLR2G RPL29 SSR3 GJB3 TPT1 SELENOH PHPT1 PALLD MICOS13 SCARA3 SLMAP ADAMTS1 QSOX1 NOSIP DDX5 RPS28 RAB10 OAT FRMD4B STAP2 TRABD RHOD HAX1 YBX1 MYDGF STAT3
Column: spectrum.02524-23-s0003.xlsx-Human_DEGs-DEG_in_HRECs_6_hpi

Genes (120): WWP2 HSPH1 CCDC28A RPL35 CAPN2 KCTD20 MOK RPL27A SPAG7 MRPS21 RPS12 VAMP3 SACK1A UBL5 ROMO1 ATP5ME CD63 EXT2 NCKAP1 RHOT2 FN1 URI1 NTN4 POMT2 ADM PPP1CB EPHB2 HDAC7 CHMP2B NMT1 DHCR24 INPPL1 REEP4 MT-CO3 ELK3 BNIP3L CYGB MT-ND3 NGFR CHID1 RPL26 RPS4X SHKBP1 FAU THAP3 PHLDA3 RPL37A CPT1A RPL8 SEC24C PLAU PPP2R5C JUND EIF2B5 NDUFAF8 RPL36 HES1 SERPINB5 DNAJB1 JUN RPS28 DCBLD1 NDUFS6 AP5Z1 SF3B5 PPDPF SLC20A1 HINT2 COPS9 PRKAG1 NUPR1 ADAM15 ATP5MJ LMAN1 NUAK2 NUP93 PDCD5 RPS27L GADD45B PSAP CAPZA1 ZFP36L2 TIMM13 TOP2A CLU RBM47 MED24 ALKBH3 ANKRD1 S100A13 ZCCHC10 PIH1D1 PTMA CPNE1 TRIM11 RPS19 APEH EPHB3 WDR18 CTNNBIP1 UBTD1 TRAPPC2L TMED2 RPS27A GNG5 SFN SWI5 SUMO3 BANF1 LRCH4 TUBA4A ITPA SMPD4 DGKA IL4R DCAF8 KCNN4 USP53 S100A14 MRPL21
Column: spectrum.02524-23-s0003.xlsx-Human_DEGs-DEG_in_HRECs_24_hpi

Genes (67): UBTD1 TNFAIP3 SEC31A FIBP INHBA CXCL3 PSMD14 DAZAP1 MT-ATP8 RHBDD2 CEBPD SUMO2 GAK BCAP31 KRT6B EEF1G BIRC3 TINAGL1 ADRM1 ARTN CACNB3 MSN PSME4 SPHK1 LY6D DNAJB2 UBE2Z AKR1C1 IRF1 MIB1 TBL1XR1 FAM120A RNF152 SAT1 COX20 CREB1 AURKAIP1 HCFC1 FN1 CLINT1 ANGPTL4 CLDN1 TUFM PALLD NUPR1 TUBA4A ATP5F1D PABPC1 PSAP TOP2A RPS17 RHOD ROMO1 LMAN2 PSMB1 ATP1B1 NDUFS6 RHOT2 TEAD2 FRMD8 RB1CC1 NDUFV3 RHCG SAA2 BSG RPL28 COPB2
Column: spectrum.02524-23-s0003.xlsx-Human_DEGs-DEG_in_HRECs_48_hpi

Genes (29): TIMM17B PKM RAP1GAP2 FSCN1 CXCL8 RPL31 RAPGEF4 JUND IFI6 EEF1B2 EDF1 EDIL3 MAF RPS3A RPS24 RPS15 COQ7 AVPI1 CRELD2 CLDN4 VSNL1 RPS27 SERINC2 CXCL3 ATP5ME CINP CERT1 CSK NBEA
Column: spectrum.02524-23-s0003.xlsx-Deer_DEGs-DEG_in_Deer-RECs_6_hpi

Genes (131): MRPL1 RERE RBM25 MAP2 LDLR SLC3A2 KCNH7 USP10 NMT1 AFDN CXCL3 KLF6 NUCLEOLIN EDN1 PPP1R12B MT-CYB LIMK2 POLR2H ARHGAP45 TUBA4A HSPD1 TMBIM6 SRRM1 NFIA INO80 MT-CO3 RPS27 PTPN3 GABRG3 CREG1 TUBA1C LMO7 PARK7 ZFP36L2 AMOTL2 GADD45A TUBA1B CLDN4 ARIH1 ATRX RND3 HES1 UBE3C TINAGL1 MT-ATP8 KRT14 USP16 HK1 SRRM2 MT-CO2 RIF1 TOP2A FDFT1 USP47 EML4 TC2N UBE2V2 PABPC4 CHD4 ARGLU1 SMARCA4 PTP4A2 MT-ND5 MT-ND1 TOB2 HDLBP FASN LRRFIP1 SOCS3 AHNAK EME1 UBC FSCN1 SERBP1 PRP4K DYNC1LI2 FMN1 MAML2 JUND SF3A1 KIF1C KRT15 NAP1L4 FXR1 EIF2S2 MT-ND3 TNF RARS1 KPNA4 S100A8 MTDH UTP6 DNAJA1 BMS1 RPL17 CALM2 RPS15A P2RY2 PDIA3 YWHAE MT-ATP6 RPL12 CRYBG1 ITCH EIF5 DNAJA2 KBTBD6 COTL1 NFKBIA SLC39A10 B3GNT2 ZNF326 CXCL8 DSP RPL39 RPS9 ARHGAP5 RPS20 TPM3 RSL24D1 MT-ND2 SCEL SNRNP70 HYDIN DYNC1I2 CBX6 PPP2R1B NOP14 PFN1 ZFHX3 PPP2R2A
Column: spectrum.02524-23-s0003.xlsx-Deer_DEGs-DEG_in_Deer-RECs_24_hpi

Genes (267): AHNAK UNC119B EIF1 EMP1 PFN1 RPS28 PPP1R12A DESI1 PSMC2 DDX46 MBOAT7 PDS5B SLC6A9 VEGFA ST14 SACM1L ATG4B CNOT8 CTTN RRBP1 PSMB10 HSP90AA1 MT-ND3 MPDU1 HES1 ATP6V0B PPFIA1 HSPA13 RPL13A SSB HSPD1 UBTF SOX9 MTHFD2 IRS2 NDUFAF8 SF1 S100A14 ABCF1 GTF2A1 PTMS JUP PWWP2A TNRC6B SFTA2 RPS26 HMGB1 HBEGF ANKRD11 AKAP8L LTBP1 EIF4EBP3 POFUT1 SH3BP4 ETHE1 EPHB3 ANXA2 RPL31 TTL PACS2 CEBPD SDF2L1 HDAC7 FBXO9 OSBPL1A GPRC5A USO1 MYDGF TNS4 EIF1AX HCFC1R1 TIMM13 SEPHS1 COG1 HYAL1 IRX3 MT-CO2 LAMP1 CHCHD2 PPP2CA TAMALIN RPS15 PSMA4 IPO7 NUDT4 UBB MYBBP1A RRAS2 GMPPA BCAS4 BSG DLG5 MRPL55 COX4I1 KCTD1 BAG3 CHEK2 TOP1 MAP4 GDAP2 SREK1 POLH GALNT10 RPL36 ZFAND2A EEF1D RHOU CSKMT C1QBP DDX41 IGF2BP2 AIF1L EIF4G1 FASN LLPH FN1 RETREG2 SRRM1 DDIT4 KLF7 UQCR10 STT3A MT1E ESRP1 MT-ND1 CBX6 TMBIM6 GPC1 TOP2B DPF2 TPI1 CXCL8 RPL12 FOXK2 CREB3L2 TENT4B YIPF3 KLF6 PSMB6 SEC16A TUSC3 NUP50 FAU KDM5B PKP2 MRPL24 RPS21 CDKN1A CLIC4 PLEC COA3 SACK1H GRB10 FKBP4 RAD50 RPLP0 GPBP1 INSIG1 PTMA GALE ASNS ELL2 NOP58 HSPA1A WIZ DESI2 PPP2CB ZFP36L2 SLC7A5 YKT6 MAP4K4 GMFB CXCL6 MYO10 RUNDC3A RPS23 ETS1 HSPH1 KDM1B ERBB3 ARSA TUBB6 TSPAN3 UBTD1 GRN YBX3 RPS19 ANXA8 ANKRD40 TMEM147 RPL17 DKC1 SHC1 PPL ATP5F1E RPS10 VPS37B PCLO MYOF CLU MANF PURA JUN IFNAR1 COQ10B BMP1 UBL5 VAMP8 DSE LPCAT3 IFT57 VWA1 TEX14 COL17A1 BMP4 CHL1 LAP3 TRIM71 SERPINB2 CDK9 ARID5B CERT1 CAPN2 BBC3 PACSIN2 RABAC1 ANKRD27 PABPC1 CAVIN3 EDIL3 CRISPLD2 FBXO32 NR4A3 PLAT LAMC2 CRCT1 FAM187B SHISA4 LARP7 WWC3 HSPB1 ATP5PD VANGL1 PKP3 GXYLT1 INPP5A PPP1CB PRP4K PSAT1 GPATCH2 EIF4G2 DUSP6 CAMSAP2 PLIN2 PSMB2 CCDC60 ZNHIT6 NUCKS1 MIEN1 ITM2B DBNL PSMC5 TMA16 SETD4 ZDHHC7 DCAF8 CALD1
Column: spectrum.02524-23-s0003.xlsx-Deer_DEGs-DEG_in_Deer-RECs_48_hpi

Genes (58): RPS3A TPM3 MYDGF HYDIN RPL31 NUDT4 RPL12 UBB ANXA8 RHOU GABRG3 RPS21 RPS24 KRT15 RPS20 KRT14 HMGB1 RPS15A EEF1B2 MAF COX4I1 CXCL6 MAML2 RPL17 PPP1R12A TIMM17B UQCR10 OSBPL1A CHCHD2 KCTD1 TUBA1C FSCN1 ARIH1 DLG5 TMA16 TNS4 PPP1R12B CRISPLD2 RPS26 RPS15 GALNT10 MT1E FAM187B CXCL3 RPS23 RPS27 GPBP1 IPO7 CTTN HSPA1A COA3 BMS1 TEX14 ATP5ME IRS2 DNAJA1 RPS28 NBEA
Column: spectrum.02524-23-s0003.xlsx-Deer_Gene_Annotations-Annotated_gene_with_95_sequence_match_in_BLAST

Paper: PMC10846091
